Paper: PMC12658083
Gene lists read by software from the paper's tables and supplementary files (Rummagene). Names were converted to human gene symbols, whatever the organism studied; row order is not kept.

Column: 41467_2025_65643_MOESM3_ESM.xlsx-Table15_COLOC_gene-Unnamed_1; 41467_2025_65643_MOESM3_ESM.xlsx-Table15_COLOC_gene-Unnamed_2
Genes (625): ABCA1, ABHD1, ABHD17C, ABHD6, ABITRAM, ABTB3, ACBD3, ACE, ACTR1B, ACVR1B, ACVR2B, ACY3, ADAM15, ADCY3, ADD3, AGRN, AK5, AKT3, AMPH, AMZ1, ANGEL1, ANKRD29, ANKRD46, ANKRD52, ANP32E, AP1S1, AP2A1, AP2B1, APH1B, API5, APP, AREL1, ARHGAP30, ARHGEF17, ARID4A, ARL6IP4, ASB16, ATG13, ATOSB, ATP5F1B, ATP5F1C, ATP5MF, ATXN7L3, B3GALT4, B4GALNT2, BCL11B, BCL7C, BEND4, BEND7, BIN1, BLMH, BMERB1, BOLA2, BRINP3, BSN, BTBD7, C1QTNF4, C1orf159, C2orf69, C3orf18, C3orf62, C5AR1, C8orf82, CA13, CACNA1B, CACNA1H, CACNA1I, CACNA2D2, CAMKK2, CASS4, CBX5, CCDC6, CCDC71, CCDC88B, CCDC9, CCNT1, CD2AP, CD38, CD40, CDH13, CDH18, CDIPT, CDK10, CDK20, CDK2AP2, CEBPZ, CEBPZOS, CELF1, CELF2, CEP57L1, CFAP119, CFAP91, CGGBP1, CHCHD1, CHRNA4, CHRNB2, CLCN2, CLDN23, CLU, CNDP2, CNOT1, CNPY1, CNTN4, COG8, COPS7A, CORO1A, CORO1B, COX5B, COX7A2L, CPEB2, CPSF4, CPSF6, CR1, CRYZ, CSTPP1, CTNNA1, CTNNBL1, CTSB, CTTNBP2, CUL3, CUL4A, CUL9, CYBA, CYP3A5, CYP7B1, DCC, DCLK3, DCP1A, DDAH2, DDR1, DEDD, DENND1B, DEPDC1B, DGKQ, DHX16, DLAT, DLG2, DNAJC4, DNAL1, DOC2A, DPF2, E2F1, ECE2, EFCAB13, EFHC1, EGFR, EHBP1, EIF3C, EIF4E2, EPHA5, EPHA7, ERBB2, ERBB3, ERGIC1, ESYT1, EXD2, EXOG, EXT1, FAM117A, FAM131A, FAM13A, FAM168A, FAM180B, FAM227A, FAM241A, FAM86B1, FANCA, FANCE, FBXL16, FBXO30, FBXO31, FCER1G, FES, FGF10, FGFBP2, FGL1, FHIT, FKRP, FLACC1, FLOT1, FOXP1, FURIN, FUT2, FUT9, G2E3, GAB2, GAK, GALNT2, GATAD2A, GCHFR, GDPD3, GGT7, GINS1, GLYCTK, GMPPB, GNL1, GNL3, GPNMB, GPX3, GRID2, GRM3, GRN, GTF3C1, H1-0, HDGF, HES4, HIC1, HLA-C, HLA-DMB, HLA-DQB2, HMGN4, HNRNPA0, HNRNPR, HPCA, HS3ST4, HSCB, HSD11B1, HSD3B7, HSPA9, HYPK, IBTK, IER3, IFRD2, IGF1R, IGSF21, IGSF9B, IHO1, IL36R, INAFM1, INO80E, INPP5D, IREB2, IRF3, IST1, ITGA4, ITIH4, IZUMO1, JAG2, JAZF1, KAT8, KCNB1, KCNB2, KCND3, KCNQ5, KDM4B, KIFC2, KLHDC10, KLHL7, KMT5C, KNDC1, L3MBTL2, LAMA5, LARS1, LETM1, LILRB2, LIMA1, LIN7C, LINGO2, LMAN2L, LMO1, LMO3, LONRF1, LRFN5, LRRC14, LRRC37A, LRRC37A2, LRRC53, LRRCC1, LRTM1, LSAMP, LSM6, LTV1, LY6G5C, LY6H, LZTS2, MAMSTR, MAN1A2, MANF, MAP3K11, MAPDA, MAPK3, MAPK6, MAPK8IP3, MAU2, MC4R, MCHR1, MCM7, MDGA2, MDK, MECR, MED20, MED24, METTL25B, MFHAS1, MICA, MKLN1, MLF2, MLLT10, MMAB, MME, MNT, MPHOSPH9, MPP3, MS4A4E, MSRA, MST1R, MTFR1, MTFR1L, MTIF3, MTOR, MTRFR, MUC1, MVB12B, MVK, MXD4, MYO1H, MYT1L, NAA25, NAB1, NAGA, NAT16, NCDN, NCOA6, NCOR2, NDUFAF6, NDUFAF7, NDUFS8, NEGR1, NEK4, NF2, NFAT5, NFATC2IP, NGLY1, NIM1K, NIP7, NIT1, NMB, NMD3, NOA1, NOC2L, NOL4, NOVA1, NPAS2, NPC1, NPIPB12, NPIPB13, NPIPB9, NQO1, NR6A1, NRGN, NSD2, NSF, NSG1, NT5C2, NTM, NTN5, NUP160, NUP42, OLFM1, OMG, OR2H2, P3H1, P4HTM, PABPC1, PACS1, PARK7, PAX8, PBX1, PCCB, PCDHB16, PCGF2, PCGF5, PDAP1, PDCD5, PDIK1L, PER3, PEX3, PHACTR1, PHACTR4, PICALM, PIGG, PIK3C2A, PITPNM1, PLD1, PLD5, PLEC, PLEKHA5, PNPLA8, POC1B, POLR2H, POPDC3, PPP1CB, PPP1R11, PPP1R13B, PPP1R14B, PPP1R15A, PPP1R16A, PPP1R18, PPP4C, PPP6C, PRDM1, PRDM11, PRKAR2A, PRKD3, PRRC2A, PRSS36, PSMA4, PSME4, PSMG1, PTCD1, PTCH2, PTK2, PTPRA, PTPRM, PTPRU, PUM3, PUS7, PWWP2B, PYCR1, PYGB, QPCT, RAB29, RAB8B, RABEP1, RABEPK, RABGAP1L, RAD9A, RARA, RASA1, RASGEF1C, RASGRP1, RASSF8, RBKS, RBM6, RBX1, RC3H1, RCOR1, RECK, RECQL, RECQL4, RERE, REST, REV3L, RFFL, RHCG, RHEX, RHOT1, RHOT2, RIT2, RMC1, RMI1, RNF11, RNF114, RNF123, RNF166, RNF41, RNF5, RPS17, RPS6KA4, RSPO3, RUSF1, SAE1, SAMD9, SCFD1, SCRIB, SCX, SCYL3, SEC23IP, SERTAD4, SESN1, SETD1A, SETD1B, SETD6, SEZ6L2, SF3B1, SFMBT1, SGSM3, SHMT2, SIRAL1, SIX3, SLC12A5, SLC24A3, SLC25A17, SLC25A25, SLC30A9, SLC38A3, SLC39A13, SLC43A1, SLC4A10, SLC75A1, SLC7A11, SLC7A6, SLC8B1, SLC9A8, SMG6, SNAP91, SNCA, SND1, SNRK, SNTN, SNW1, SNX19, SNX31, SOX5, SPATS2, SPCS1, SPDYA, SPI1, SPINDOC, SPOCK3, SRF, SRM, SSR2, ST6GALNAC3, STARD3, STARD9, STIMATE, STRC, STX1B, SULT1A2, SUN2, SUOX, SYT13, SYT3, TAF12, TAL1, TAOK2, TBC1D22A, TBX5, TBX6, TCERG1, TEAD4, TENM2, TERF2, THBS4, THOC7, THYN1, TLCD1, TLCD5, TMA7, TMEM163, TMEM219, TNFSF13, TNKS, TNRC6A, TOM1L2, TOPBP1, TP53INP1, TRIM26, TRIM27, TRIM39, TRIM66, TRIOBP, TRMT61A, TRPM6, TSBP1, TSGA10, TSHZ2, TSLIG2, TSLIG3A, TSPAN14, TST, TTC28, TTL, TYW3, USHBP1, USP3, USP4, USP45, USP49, VARS2, VEZF1, VPS16, VPS29, VPS4A, WBP2NL, WDR43, WDR46, WDR6, WDR76, WHR1, WNT3, WWP2, XKR6, XRCC3, XXYLT1, XYLT1, YJEFN3, YLPM1, YOD1, YPEL3, ZBED4, ZBTB24, ZBTB26, ZBTB7A, ZBTB8A, ZC3H6, ZC3H7B, ZCCHC7, ZDHHC5, ZFP14, ZFP82, ZFTRAF1, ZFYVE21, ZHX3, ZIC1, ZKSCAN4, ZKSCAN5, ZMYM4, ZNF277, ZNF281, ZNF35, ZNF362, ZNF445, ZNF512, ZNF804A, ZNF823, ZNF829, ZSCAN16, ZSCAN2, ZSCAN29, ZSWIM6, ZSWIM8, ZYG11B, ZYX

Column: 41467_2025_65643_MOESM3_ESM.xlsx-Table19_TWAS_gene-Unnamed_1
Genes (902): ABCF1, ABHD1, ABT1, ACAD10, ACADL, ACADS, ACE, ACMSD, ACO2, ACP2, ACTMAP, ACTR1A, ACTR1B, ACTR5, ADAM10, ADAM17, ADAMTS13, ADAMTS7, ADD3, ADH1B, ADH5, ADORA2B, AGBL5, AGER, AKT2, ALDH2, ALPK1, AMBRA1, ANKRD10, ANKRD34C, APEH, APH1B, APOC1, APOE, APP, AQP6, AREL1, ARFRP1, ARHGAP27, ARHGAP44, ARHGDIG, ARHGEF1, ARID5A, ARIH2, ARL17A, ARL17B, ARL3, ARPC5L, ASB16, ASCC3, ASPHD1, ASXL1, ATAT1, ATF6B, ATG13, ATP2A1, ATP5F1B, ATP5MK, ATP6V0B, ATP6V1G2, ATRAID, ATXN7L3, AUTS2, AXL, B3GLCT, BABAM2, BAP1, BAX, BCAM, BCL3, BCL7C, BEND4, BIN1, BLVRB, BOLA2, BORCS7, BRAP, BRD2, BRWD1, BSDC1, BSN, BTN2A1, BTN2A2, BTN3A1, BTN3A2, BTN3A3, BTRC, C12orf43, C15orf40, C16orf54, C1QBP, C1QTNF4, C1orf226, C2, C20orf204, C3orf18, C4B, C4BPA, C9orf72, CAAP1, CACNA1I, CACYBP, CAD, CADM2, CAMKMT, CAMKV, CASS4, CCDC121, CCDC134, CCDC51, CCDC6, CCDC81, CCDC88B, CCDC97, CCHCR1, CCS, CD2AP, CD2BP2, CD38, CD55, CDC20, CDC7, CDCA5, CDH18, CDK5RAP1, CEACAM19, CELF1, CENPA, CERS5, CFAP119, CGREF1, CHCHD5, CHRNA2, CHRNA5, CHRNB1, CHRNB2, CHRNB4, CHRNE, CHST15, CIAO2A, CIB2, CKB, CLASRP, CLCN2, CLCN3, CLK2, CLN3, CLPTM1, CLU, CMPK1, CMTR1, CNNM2, CNPY4, CNTLN, CNTN4, COG8, COMMD7, COQ5, COQ8A, COQ8B, CORO1A, CPLX1, CPNE7, CPSF4, CR1, CRABP1, CRELD2, CSDC2, CTSH, CTSW, CTTNBP2, CUEDC2, CUL3, CYP21A2, CYP27C1, CYP3A5, DALRD3, DCC, DCLK3, DDAH2, DEPDC1B, DESI1, DHRS13, DHX16, DLAT, DLG2, DMAP1, DMPK, DNAH2, DNAJA4, DNAJB14, DNAJC24, DNAJC30, DNAJC4, DNAJC5G, DNMT3B, DOC2A, DPYD, DXO, DYNLL1, DYNLT5, ECE2, EFNA1, EGFR, EHBP1, EHMT2, EIF2B4, EIF3C, EIF3CL, EIF4E, ELAVL2, ELOVL7, ELP4, EMILIN1, EML2, EPDR1, EPHX2, EQTN, ERBB2, ERBB3, ERCC2, ERCC8, ERP29, ESYT3, EXOC3L2, EXOG, EYA3, FAIM, FAM13A, FAM174C, FAM180B, FAM222B, FAM241A, FBL, FBRS, FBXL15, FBXL17, FBXL19, FBXO46, FCER1G, FCHO1, FES, FGFRL1, FKBP6, FLOT1, FMNL1, FMNL3, FNBP4, FNIP2, FNTA, FOSL2, FOXP1, FRMD8, FTCDNL1, FURIN, FUT1, FUT2, G2E3, GABBR1, GABRA4, GABRB2, GAK, GAPVD1, GATAD2A, GBA1, GBGT1, GCKR, GDPD3, GIGYF1, GINS1, GLT8D1, GLYCTK, GMPPB, GNL1, GNL3, GPATCH8, GPN3, GPNMB, GPR171, GRID1, GRID2, GRIK2, GRK4, GRM5, GRN, GTF3C2, GTF3C3, GUCA1C, H1-0, H1-2, H1-4, H2AC6, H2AZ1, H2BC11, H2BC15, H2BC5, H2BC6, H2BC8, H4C11, H4C8, HACE1, HAPLN4, HAVCR1, HAX1, HDAC1, HDGFL3, HFE, HHAT, HIKESHI, HIP1R, HIRIP3, HLA-A, HLA-C, HLA-DMA, HLA-DQA2, HLA-DRA, HLA-DRB5, HLA-F, HMGN4, HNRNPK, HNRNPUL1, HPCA, HS3ST5, HS6ST3, HSD17B8, HSD3B7, HSPA1L, HSPA5, HSPD1, HSPE1, HYAL1, HYAL3, HYCC1, HYKK, ICA1L, IDH3A, IDUA, IER3, IFRD2, IFT172, IFT74, IGSF9B, IHO1, IK, IL15, IL27, IL34, IMPDH2, INA, INKA1, INO80E, INPP4B, IP6K1, IP6K2, IQCH, IREB2, ITGAL, ITIH4, ITPKC, ITPR3, JADE2, JAM3, JAZF1, KANSL1, KANSL3, KAT8, KCNAB3, KCNH7, KCNK3, KCTD13, KDM4A, KHK, KIF2C, KIF3B, KIF9, KLB, KLC1, KLHDC8B, KLHL5, KLHL7, KMT2E, KMT5A, KNTC1, KRTCAP3, L3MBTL2, LACTB, LARS1, LAT, LCA5L, LETM1, LIAS, LIN28B, LMAN2L, LONRF2, LRBA, LRFN5, LRGUK, LRRC37A, LRRC37A2, LRRC53, LRRC69, LSAMP, LSM5, LSM6, LTB, LTBP4, LY6H, LYG1, MALSU1, MAMSTR, MAN2A1, MAP3K10, MAP3K20, MAP4, MAPK3, MAPK8IP2, MAPKAP1, MAPKAPK3, MAPKAPK5, MAPT, MAU2, MC4R, MCHR1, MCRS1, MDC1, MDFIC, MDGA1, MDH1, MDK, ME3, MED20, MED24, MED8, MEF2C, MEI1, METAP1, METTL15, MGAM2, MINAR1, MLLT10, MMAB, MMRN1, MMS22L, MOB3B, MOBP, MOG, MON1A, MORF4L1, MOSPD3, MPHOSPH9, MPI, MPV17, MRAS, MRM2, MRPL33, MRPS14, MRPS18B, MRPS30, MRPS9, MS4A4A, MS4A6A, MSRA, MST1, MST1R, MTCH2, MTOR, MTRFR, MTTP, MVP, NAA25, NAGA, NBEAL1, NCAM1, NDFIP2, NDUFAF2, NDUFAF6, NDUFS2, NDUFS3, NEBL, NECAB1, NECTIN2, NEK4, NEU1, NEURL1, NFATC2IP, NFE2L2, NGEF, NHSL3, NIP7, NKAIN4, NKAPD1, NME9, NMT1, NOB1, NOP58, NOVA2, NPIPB11, NPIPB12, NPIPB13, NPIPB9, NQO1, NRBP1, NSD2, NSF, NT5C2, NT5C3A, NTN5, NUDT3, NUMBL, NUP160, NUP210L, NUP42, NYAP1, OLA1, OLFML2A, OPA3, OPRL1, P2RY14, P3H1, P4HTM, PABPC1, PACSIN3, PANK4, PARP3, PAX8, PBRM1, PBX2, PBX3, PCBP4, PCCB, PCGF2, PCGF3, PCYT1A, PDE1C, PEAK1, PFN1, PGAP3, PGBD1, PHACTR4, PHETA2, PHKG2, PHLPP2, PICALM, PIGQ, PIH1D2, PIP4P2, PLAA, PLD3, PLEC, PLEKHA1, PLET1, PMFBP1, PMM1, POLR1G, POLR2E, POLR3H, PPM1G, PPM1N, PPOX, PPP1R13B, PPP1R13L, PPP1R14B, PPP1R15A, PPP1R18, PPP1R35, PPP4C, PPP6C, PREB, PREPL, PRKAR2A, PRPF6, PRR14, PRRT1, PRRT2, PRSS36, PRX, PSD, PSMA4, PSMB7, PSMB8, PSMC3, PSMC4, PSMG1, PSORS1C1, PTBP1, PTCD1, PTK2, PTK2B, PTMS, PTPRF, PTS, PUM3, PVR, QPCTL, RAB13, RAB27B, RAB29, RAB40C, RAB8B, RABEP1, RABEP2, RABEPK, RABGAP1L, RAD9B, RANBP17, RANGAP1, RASA1, RASGEF1C, RASGRF1, RASGRP2, RASIP1, RASSF1, RASSF3, RBKS, RBM6, RBMS1, RC3H1, RELB, RERE, REV3L, RFC1, RFT1, RGL2, RGPD8, RHOA, RHOH, RIF1, RIN3, RIT2, RNF123, RNF19B, RNF40, RNF5, RPL13A, RPL9, RPS26, RPS6KA4, RTN2, RUNX1T1, S100PBP, SACK1E, SAP130, SART1, SCAI, SCAND3, SCAP, SCARB2, SCFD1, SCIMP, SCLT1, SDCCAG8, SDK1, SELENOI, SEMA3B, SEMA3F, SEMA6D, SEPTIN3, SERTAD3, SETD1A, SEZ6L2, SF3B1, SFMBT1, SFXN2, SGF29, SGSM3, SH2B1, SH2B3, SH3GL2, SHISA5, SHISA9, SHISAL2A, SHTN1, SIL1, SIX3, SIX5, SKIC2, SKIC8, SLC10A7, SLC12A5, SLC19A2, SLC25A17, SLC25A20, SLC26A1, SLC2A4RG, SLC30A3, SLC30A9, SLC38A3, SLC39A1, SLC39A13, SLC39A8, SLC4A10, SLC4A1AP, SLC5A6, SLC67A2, SLC9A8, SLF2, SMARCC1, SMIM14, SMYD2, SNCA, SNRPA, SNX17, SNX31, SNX32, SORCS3, SOX5, SPATA31H1, SPATS2, SPCS1, SPDYA, SPHK2, SPINK8, SPNS1, SPPL3, SPTBN2, SPTBN4, SRF, ST3GAL2, ST3GAL3, ST7, STAG3, STMN3, STOML2, STON1-GTF2A1L, STX1B, STX4, SULT1A1, SULT1A2, SULT1A3, SUOX, SUPT4H1, SUPT7L, SURF1, SURF2, SYT4, SZT2, TAF6, TAL1, TANK, TAOK2, TAP1, TBC1D10B, TBC1D2B, TBL2, TBX5, TBX6, TCEA2, TCFL5, TCHP, TCTA, TEF, TEK, TENM2, TG, TGFB1, THAP1, THOC7, THYN1, TICRR, TIE1, TIFA, TIGD2, TM6SF2, TM7SF2, TMBIM6, TMED3, TMEM127, TMEM156, TMEM161B, TMEM163, TMEM175, TMEM219, TMEM231, TMEM54, TMEM97, TMEM9B, TNFRSF13C, TNNI3K, TNRC6A, TNXB, TOB2, TOM1L2, TOMM40, TOX3, TP53INP1, TPGS2, TRAF3, TRAF3IP2, TRAIP, TRANK1, TREM1, TREM2, TRIAP1, TRIM26, TRIM27, TRIM35, TRIM39, TRIM4, TRIM66, TRIM8, TRIOBP, TRMT10A, TRPC4, TSBP1, TSHZ2, TSPAN14, TSPAN3, TSPAN5, TTC12, TTC21B, TTC29, TTC9B, TTLL7, TUSC2, UBA7, UGDH, UQCC3, UQCRC1, USP28, USP35, USP4, USP6NL, VARS1, VARS2, VASP, VGF, VPS29, VPS33B, VPS4A, VPS9D1, WBP1L, WBP2NL, WDR12, WDR19, WDR6, WFIKKN1, WHR1, WWP2, XPNPEP3, XRCC3, XYLT1, YBX1, YJEFN3, YLPM1, YPEL3, ZBED11, ZBTB16, ZBTB4, ZBTB46, ZC3H7B, ZDHHC5, ZEB2, ZFP57, ZFYVE21, ZGPAT, ZIC1, ZIC4, ZKSCAN1, ZKSCAN4, ZKSCAN5, ZKSCAN8, ZMYM1, ZNF112, ZNF180, ZNF184, ZNF197, ZNF221, ZNF224, ZNF225, ZNF226, ZNF227, ZNF230, ZNF233, ZNF234, ZNF235, ZNF283, ZNF296, ZNF3, ZNF341, ZNF362, ZNF391, ZNF408, ZNF45, ZNF486, ZNF512, ZNF512B, ZNF554, ZNF646, ZNF668, ZNF691, ZNF768, ZNF780A, ZNF785, ZNF804A, ZSCAN12, ZSCAN23, ZSCAN31, ZSCAN9, ZSWIM6, ZSWIM7, ZW10, ZWILCH
